Paper: PMC12644728 (part 2 of 5)
Source: Rummagene, which extracts columns of genes from supplementary tables. Genes are given as human symbols even where the study used another organism, and not in the table's order.

Column: 41598_2025_25463_MOESM5_ESM.xlsx-Table_S5_PanImmune_GeneSet-Unnamed_23
Genes (144): ABCC4 ABHD2 ACTR3 ADM2 AGR2 ALKBH3 ANKRD55 APOE AR ARHGAP25 BANK1 BCL11A BMP2 BMP4 BST1 BZW2 C1GALT1C1 CALCRL CBX6 CCL13 CCL14 CCL27 CCL28 CCL4 CD101 CD27 CD274 CD28 CD300A CD3D CD69 CD79B CD80 CD83 CDA CDCA4 CDT1 CEACAM8 CHI3L2 CHST15 CLEC7A COL12A1 CORO1A CREBBP CT45A5 CXCL10 CXCL3 CXCL8 CXCR2 CYBB CYSLTR1 CYSLTR2 CYTH1 EIF3M FCGR2B FCN1 FCRL2 FLT3 FPR1 GDNF GPSM1 GRB2 GZMB GZMK HAVCR1 HERC6 HFE HLA-A HLA-DOB HLA-DQA1 HLA-DRA HLA-DRB4 HS3ST2 HSD11B1 HSP90AB1 ICOS IFI44 IGL IGSF6 IL17RE IL1A IL1RN IL20RB IL23A IL36R IRF9 ITGB2 JAM3 KCNK5 KYNU LAMP3 LILRA2 LILRA5 LST1 LTBP1 MADD MAPK8 MFAP3L MS4A6A NFATC2 NFATC3 NKG7 NR4A3 NTSR1 NUDT1 NUF2 OASL PEAR1 PLEK PML POLD1 POLE3 PRIM1 PRRC2B RAI14 RPL15 S1PR4 SASH3 SAV1 SELL SETD7 SIGLEC1 SLC2A3 SLC39A14 SPOCK2 SPP1 SSBP1 STX16 SYK SYNGR3 TACC3 TCF7 TIPIN TLR2 TNC TNF TOP3A TPX2 TRA TSPAN3 UAP1 VAMP2 VAV3 ZFP36L2

Column: 41598_2025_25463_MOESM5_ESM.xlsx-Table_S5_PanImmune_GeneSet-Unnamed_24
Genes (141): ACKR1 ACTG2 ADAMDEC1 ADAR ADGRE2 ADRB2 AGO4 AKNA AKT3 ATP5F1A ATP9A AVPR1A BMP3 BMP5 BRIP1 BTK BTN3A2 C2CD4A CCL1 CCL13 CCL26 CCL28 CCL3 CCL8 CCND2 CD74 CD79B CD86 CDK2 CENPA CH25H CLEC3B CMKLR1 COL8A2 CRISPLD2 CRTAM CST7 CTLA4 CXCL12 CXCL5 CYLD CYP17A1 DEFB103A DHRS2 EXO1 FASLG FCN1 FGF10 FOXM1 FPR2 FPR3 FRZB GADD45A GNA11 GNG7 GOLGA8A GPR171 GZMK HADH HAPLN3 HELLS HERC5 HLA-A HLA-B HLA-DRB1 HLA-DRB5 HSP90B1 HTR2B IFI44L IGLL5 IL2 IL20RA IL21R IL24 INHA IRF8 JUP KLRC2 KLRF1 KLRK1 KRT23 LIMK2 LST1 LY9 NAA15 NCR1 NCR2 NDN NEB NFAM1 NFATC3 NFATC4 P2RX5 PAK1 PGF PIK3IP1 PLAC8 PLEKHF2 POLD1 POLD2 PPM1H PPP1R16B PRF1 PRIM2 PTK2B PTRH2 PYHIN1 RASGRP1 RASGRP2 RBMS3 REPS1 RPL17 RSAD2 SAMSN1 SIRPG SIT1 SLAMF1 SMC2 STRA6 TARP TCF7 TDP1 TIMD4 TIPARP TLR3 TNC TRB TRIM15 TRIO TRO TYMP TYROBP UBD VAV1 VNN2 XRCC2 ZAP70 ZNF367 ZNF528 ZNF764 ZNF91

Column: 41598_2025_25463_MOESM5_ESM.xlsx-Table_S5_PanImmune_GeneSet-Unnamed_25
Genes (133): AEBP1 AIM2 ALDH1A3 APOE ASB2 AVPR1B BASP1 BMP4 BMP6 BTG3 BTLA CAMSAP2 CARD8 CCL13 CCL18 CCL3 CCL3L3 CCL4 CCL7 CD300A CD3E CD4 CD52 CDKN1A CENPE CLEC7A CLECL1 CSF1R CST7 CTLA4 CXCL9 DDX60 DEFB1 DUSP2 DUSP26 E2F1 EDNRA EIF2B1 ELMO2 ESCO2 FPR1 G0S2 GEMIN6 GIMAP4 GJB5 GPR17 GPR171 GSTT2 GZMH HEPH HEY1 HHEX HIGD1A HK3 HLA-B HLA-C HLA-DMA HRAS ICAM3 IFI6 IFIT2 IFNA2 IL20 IL20RB IL22RA1 IL25 IL2RB INHBA ISG15 ITGA3 KIT KLRB1 KLRG1 LAT LCK LDB3 LIMA1 LMAN2L MAF MAOB MAPRE3 MMP12 MPPED1 NCAPH NFATC4 NOTCH2 NSUN4 P2RY14 PAK2 PDCD6 PLVAP PLXNA2 POLD2 POLE POLE4 POLR1F PON2 PTPRCAP PVRIG RCC1 RHOG RNASE6 RPL18 RRAGD S100A8 SH2D6 SIK1 SLAMF7 SLC15A3 SLC1A5 SLC25A5 SLC2A6 SMPD3 SNRPN SPANXB1 SPARCL1 STAG3 TACC3 TAGAP TDP2 TLR4 TMEM47 TNFAIP3 TNFRSF1A TRIM22 TRIM56 VAV2 VAV3 XPO6 XRCC3 ZBP1 ZCRB1 ZNF22

Column: 41598_2025_25463_MOESM5_ESM.xlsx-Table_S5_PanImmune_GeneSet-Unnamed_26
Genes (131): ABI3 AHNAK ALOX15 ARHGAP1 AVPR2 BCL2 BMP5 BMP7 BTN2A2 CCL1 CCL11 CCL3L1 CCL4 CCL8 CCR7 CD207 CD28 CD4 CD72 CDC25C CDKN1C CENPF CHI3L1 CIITA CLEC10A CLEC9A CTSB CXCL1 CXCR6 DBNL DCAF12 DCBLD2 DGKA E2F2 EDNRB FCGR2A FCGR2B FCRL6 FKBP4 FPR3 FRAT2 FSTL1 GNG12 GPR32 GPT2 GZMB HBB HCK HHEX HLA-C HLA-DMA HLA-DPA1 HLA-DRA HLA-DRB3 HLA-E HPGD HRAS IFI44L IFIH1 IFNA1 IFNG IGF2 IGSF6 IL21 IL21R IL22RA2 IL26 IL2RA IL2RG IL34 ILDR1 INHBB IRF8 ITM2A KLRG1 KLRK1 KRAS LUM LYZ MGAM MGLL MNDA MSH2 MUC3B MYO15B MYO6 NQO2 OASL OSBP2 PAK3 PGF PILRA PLSCR1 POLD4 POLE POLE2 PRAME PTPN22 PTPN7 PTPRB PVRIG QPCT RAC1 RASAL3 RGS5 RIPOR2 RNF125 RNF141 ROCK1 RPL18A RTKN2 S100A9 SERPINE2 SIGLEC5 SLAMF6 SLC26A6 STIL SYT1 TCF7L2 TLR2 TLR5 TMC6 TNFRSF10A TOMM34 TRAF3IP3 TRAT1 TRIM26 TTC13 VAV1 VTCN1 XCR1

Column: 41598_2025_25463_MOESM5_ESM.xlsx-Table_S5_PanImmune_GeneSet-Unnamed_27
Genes (129): ADH1B AIF1 ANTXR2 AQP1 ARRB2 ATG7 BLVRB BMP6 BMP8A BMPR1A C2CD4B C5orf15 CCL4L2 CCNB1 CCR2 CD209 CD300E CD37 CD5 CD74 CD93 CDC7 CENPL CHST15 CLEC17A COL3A1 CPAP CST7 CTSS CTSW CXCL2 CYP4F3 CYTIP DDX60 DEFB1 DUSP2 E2F3 EAF2 ELANE FLT3LG FPR1 GPR183 GPR33 GPX1 GZMK HADHB HBEGF HDC HHEX HLA-DMA HLA-DMB HLA-DQB1 HLA-DRB4 IFIT1 IFNA13 IL12A IL22 IL22RA1 IL23R IL26 IL27 IL7R INHBC IRF1 ITGAL ITK IVNS1ABP KANK2 KRAS LAT LIMA1 LRRC32 LY9 MAP4K1 MICAL3 MICOS10 MMP1 MNDA MOB3A MS4A2 MSH3 MUS81 MYB NCKAP1L NCOR2 NEFL NEIL3 NRAS P2RY13 PAK4 PDAP1 PDPN PDSS1 PGGHG PHRF1 PIK3IP1 PLXDC1 PLXDC2 PNOC POLE2 PSTPIP1 PTPRC RAB33A RAC2 RFC1 RNASE2 ROBO4 RPL19 S100A3 SAMD9L SAMSN1 SCG2 SFN SIRPG SLAMF1 SLC15A3 SLC25A37 STAT1 SYNE2 TBX21 TGFBI TGIF1 TLR6 TPD52 TRPS1 UBE2L6 VAV2 VSIG4 ZBTB46

Column: 41598_2025_25463_MOESM5_ESM.xlsx-Table_S5_PanImmune_GeneSet-Unnamed_28
Genes (126): ATL2 ATP2A1 BACH2 BIRC3 BMP7 BMP8B BMPR1B C1QC C7 CAVIN2 CCL22 CCL3L3 CCL5 CCL8 CD247 CD27 CD37 CD3G CD69 CD84 CDH6 CDKN2AIP CEP55 CHEK1 CLC CLEC4A CNPY3 COX17 CRIM1 CST7 CXCL3 CYBB DEFB103B DNAJC12 DOCK10 E2F4 EBF1 ELF4 EMCN FCER1G FOS FPR2 FRMD4A GATA3 GLS2 GNG11 GNG7 GZMM HELLS HLA-DMB HLA-DOA HLA-DQA1 HLA-DRB5 HMGA1 IFI44L IFIH1 IFIT2 IFNA6 IFNG IL10RA IL22RA2 IL23A IL27RA IL2RG IL3 INHBE IRF1 ITGA4 KIF4A KLRF1 LAG3 LILRB2 LTB4R MGAM MLST8 MMP9 MNDA MOCOS MS4A1 MS4A3 MSH6 MUC4 MYCL NAMPT NRAS NUDT9 PAK6 POLE4 POLR2J2 PRAM1 PRKCB PROK2 PTGDR2 PTGS1 PTPN22 PTPRC PTPRCAP RAC1 RAC3 RAD54L RFC2 RPL21 RRP12 SAMD9 SCIN SELL SERPINF1 SFRP1 SFXN3 SGCB SIGLEC14 SIGLEC7 SLAMF9 SPOCK2 STAMBPL1 STAT3 STAT4 TEAD4 TGFBR1 THADA TLR7 TNS3 TRAK2 TREM1 UPP1 WDR11

Column: 41598_2025_25463_MOESM5_ESM.xlsx-Table_S5_PanImmune_GeneSet-Unnamed_29
Genes (120): ABHD3 ABTB1 ACP5 ADAR ADCY4 ALOX15 ALPL AQP3 B2M B3GAT1 BCCIP BCL11B BMP8A BMPR2 BTC CCL18 CCL4 CCL7 CD101 CD53 CD86 CEACAM8 CHST15 CKLF CKS1B CXCL8 CYTH4 DEFA3 DOCK2 E2F5 EGR2 ELANE F11R FBLN1 FCRL2 FDX1 FGF9 FOS FPR2 GZMB GZMK HLA-DOA HLA-DOB HPCAL1 IFI16 IFI44L IFIT3 IFNA21 IFNG IGH IL18RAP IL23R IL24 IL2RA IL31 ITGB4 ITK JUN KLHL7 KLK6 LAT LCK LEF1 LEFTY1 LILRB5 LTB4R2 MAGEH1 MLH1 NCF4 NCOR2 NPL P2RX5 P2RY13 PABPC1 PAK1 PAK5 PDLIM4 PLEK POLD4 PREP PRF1 PSAP PSMB9 PTPRCAP PVRIG RAB2B RAC2 RAD54B RFC3 RHOA RNASE6 RNF213 RPL22 RTP4 S1PR1 SELL SHANK3 SLAMF8 SPCS3 SPOCK2 SSU72 STAT5A TAGLN TBX21 TCF7 TFEC TIMP2 TLR2 TLR8 TMPRSS3 TNFRSF18 TNFRSF8 TOP3B TOP6BL TRAK1 TRIB2 TSC22D3 TSPAN7 TYROBP WNT2B

Column: 41598_2025_25463_MOESM5_ESM.xlsx-Table_S5_PanImmune_GeneSet-Unnamed_30
Genes (117): ACVRL1 ADAM9 AIF1 ARG1 ASPM ATF4 B3GAT1 BCL11B BCL2A1 BMP2K BMP8B BRD8 C1QA C1orf54 C3 CARD11 CCL4L1 CCL8 CCND1 CCR9 CD180 CD19 CD1D CD2 CDC42 CIITA CLCN6 CXCL11 CXCL6 DCSTAMP DEFA1 DEFB103B DEPDC1 DGKA DOCK8 DPEP2 DPYD ECSCR EP300 FCRL2 FPR1 FZR1 GBP4 GPR17 GSTA4 GZMA HAS2 HLA-DOB HLA-DPA1 IFI16 IFIT3 IFIT5 IFNA4 IGFBP5 IL17RB IL1B IL25 IL27RA IL2RB IL2RG IL32 INPP5D ITGB2 JAM2 JUN KDM4C KLRB1 LAPTM5 LAT LCK LEFTY2 LTC4S MAP2K1 MAPKAPK5 MPO MS4A4A NAA16 NCKAP1L NIBAN1 OSBPL1A PADI2 PAX5 PBXIP1 PLA2G2D PLA2G7 PLAUR PLCB2 PLG PMS2 PNOC PTPRCAP PYCARD RAC3 RAD23A RCOR3 RETNLB RFC4 RHOA RIPOR2 RPL23 SHE SIGLEC9 SKAP1 SLAMF1 SLAMF8 SLAMF9 SPEG ST6GALNAC4 TBCC TLR9 TNFRSF17 TPR TST UBD UNG WNT5B XAF1

Column: 41598_2025_25463_MOESM5_ESM.xlsx-Table_S5_PanImmune_GeneSet-Unnamed_31
Genes (123): ACVR2B ADGRE2 AOAH APLNR APOBEC3A APOBEC3G ATP8B4 BCKDHB BCL10 BLK BTC C3AR1 C5 C5AR1 CARD11 CAV1 CCL17 CCL4L2 CCR6 CD200R1 CD300LB CD37 CD48 CD6 CD68 CD74 CDC42 CKLF CLEC4A CLEC4C CLIC2 CTSS CTSW CXCL11 DEFA3 DEFA4 DEPDC1B DKK1 DLL4 DPEP2 DSP DUSP2 ELMOD3 EPN2 FABP4 FBXO5 GPR171 GPR32 HLA-DPA1 HLA-DPB1 HLA-DRA IFI44 IFITM1 IFNA8 IFNLR1 IGSF6 IL13RA2 IL15 IL26 IL2RG IL33 IL4R IL7R ITGB2 KRT80 LAMA4 LCK LDB3 MAP2K2 MARCO MDH1 MMP12 MMP25 MSH4 MYO1G NCR3 NMI NODAL NOS2 NR0B1 ORC6 PAK1 PDCD1 PDE4B PHC2 PIK3R5 PKIG PLAC8 PLCD3 PLXNA1 PNOC PPP3CA PTPRCAP PVRIG QRSL1 RAD23B RBM3 RFC5 RGS8 RHOG RPL23A RPL35 SDCBP SGMS1 SH3TC1 SIRPA SLC27A5 SORL1 SP140 SPARC SYNGR2 TACSTD2 TBC1D10C TEK TLR10 TMED8 TMSB10 TNFAIP6 TNFRSF17 TNFRSF4 TPP1 XRCC1 YBX2

Column: 41598_2025_25463_MOESM5_ESM.xlsx-Table_S5_PanImmune_GeneSet-Unnamed_32
Genes (117): ABT1 ADARB1 AQP9 ATAD2 ATP6V0B BCL10 BCL11B BDH1 C1QA C5AR1 C5AR2 CALCA CAV1 CCL4 CCL5 CCR5 CD19 CD1C CD2 CD209 CD274 CD300LF CD3E CD4 CD58 CDHR1 CHI3L1 CHST12 CKAP2 CLEC1A CMA1 CMTM8 CNTNAP1 CRTAM CTSC CXCL12 CXCR6 DEFA1 DEFA6 DLGAP5 DTNB EMP1 EVI2A FCER1A FCER1G FOLR2 GBP5 GNG11 GPR33 H4C12 HCK HLA-A HLA-DPB1 HLA-DQA1 HOXA9 HSPA1L HSPG2 IDO1 IFITM1 IFNA5 IFT38 IGSF6 IL18R1 IL18RAP IL27 IL2RA IL2RB IL31RA IL34 IL7R IRAG2 IRF7 IRF8 ITK JCHAIN LCORL LGALS2 LILRB2 MAGEC2 MALT1 MAOA MAP2K1 MAPK1 MSH5 MX1 MYDGF NEIL1 NKG7 ORC3 P2RX5 PBXIP1 PHF21A PIK3CG PLXNA2 POU2F2 PPP3CA PPP3CB PVRIG RFC1 RNASE2 RPA1 RPL24 RPL31 SERPINA1 SNRPC SOCS3 SPIB TBXAS1 TGFB1 TIE1 TLR7 TM4SF18 TMSB4X TPM3 TREML4 TRMO ZNF532

Column: 41598_2025_25463_MOESM5_ESM.xlsx-Table_S5_PanImmune_GeneSet-Unnamed_33
Genes (116): ACOT8 ARHGAP1 B2M BST2 C3 C3AR1 CALCB CALCR CAVIN1 CCL7 CCR2 CCR7 CD1C CD2 CD226 CD244 CD247 CD300A CD38 CD3G CDC26 CHUK CLEC2D COPS6 CTSG CXCL10 CXCR3 CXCR4 CXCR5 CYBB CYRIA DEFA5 DOCK9 DONSON EVI2B F12 FAM81A FCGR1A FLT3LG FLVCR2 FMNL1 FURIN GASK1B GNG11 GPR65 HLA-DQA1 HLA-DQA2 IFI6 IFITM3 IFNA7 IFNL2 IL18R1 IL2RB IL3RA IL4 INHBA IRAG2 IRF9 ISG15 ITGB2 KIR2DS4 KLRD1 LAIR2 LDB2 LEF1 LST1 MAF MALT1 MAP2K2 MAP4K1 MAPK3 MBD4 MLH3 MSRB1 MYL6B PARVG PDCD1LG2 PLAT PLK4 PLXNA3 PLXNC1 POU6F1 PPP3CB PPP3CC PPP4R3A PTGDR2 PTGER2 PVRIG QPRT RACGAP1 RFC2 RGS1 RIPOR2 RPA2 RPL27 RPS24 S100A16 S1PR4 SIAH1 SLC7A7 SNPH SPOCK2 STAT1 STK39 TGFB2 TLR10 TLR3 TMEM259 TMSB10 TNFSF13B TREML1 TRIM56 UBASH3A VEPH1 WASL ZFP36L2

Column: 41598_2025_25463_MOESM5_ESM.xlsx-Table_S5_PanImmune_GeneSet-Unnamed_34
Genes (106): ABL1 AIM2 APOBEC3A BNIP3 BST2 C5 C5AR2 CALCRL CALHM6 CAMLG CAMP CCL1 CCL3L3 CCL8 CD300A CD38 CD68 CD96 CDCA2 CDH5 CDR2L CHUK CLIC2 CNRIP1 CORO1C CREB3L4 CTLA4 CX3CL1 CXCL11 CYSLTR2 DCLRE1C DEFA4 DEFA6 DGKA DGKH DTL FAM3B FFAR2 FIS1 FLI1 GIMAP7 GPR183 GPSM2 HLA-DQA1 HLA-DQA2 HLA-DQB1 ICOS IFNA14 IFNL3 IKBKB IL18R1 IL2RG IL4R IL5 IRF1 ISG15 ISG20 ITGB5 KLRG1 KRT6A LRFN4 LTA LTB LY9 MAP4K1 MAPK1 MEF2C MRPL27 NCKAP1L NME8 NPIPB15 NUTF2 P2RX1 PAGE5 PDE8A PLA2G7 PLXNA4 PMS1 PPP3CC PPP3R1 PREX1 RAET1E RASGRP1 RFC3 RGS16 RLN3 RPA3 RPL27A SCN3A SIRPG SLFN5 SNX22 SULF1 TAP1 TCTN2 TFEB TGFB3 TGFBI TLR4 TNF TNFSF10 TREM2 TRIM21 TTC38 VPREB3 VWF

Column: 41598_2025_25463_MOESM5_ESM.xlsx-Table_S5_PanImmune_GeneSet-Unnamed_35
Genes (101): ABCA8 ADGRE2 ANAPC13 ASAH1 ATP5F1B CALCA CAT CCDC88A CCL14 CCL17 CCL4 CCL5 CCR1 CCR5 CCR6 CD160 CD3G CD69 CD7 CD8A CDT1 CFAP90 CKLF CMA1 COTL1 CREBZF CSF2 CSF3R CXCL1 CXCL10 DEFA5 DONSON DST DUOXA1 E2F8 FCER1A FCGR2A FCMR FLI1 GREM1 HHEX HLA-DQB1 HLA-DRA ICOSLG IFNA16 IFNL1 IGFBP5 IKBKB IKBKG IL10 IL2RB IL2RG IL31RA IL5RA IL6 IL7R INPPL1 ISG20 KRT6B LAMP3 LCN2 LRIG1 LSM4 LTA MAPK3 MICA MNDA NCF2 NCF4 PBX1 PDK1 PLXNB1 PPP1R2 PPP3R2 PRAME PSME2 RALB RASSF2 RFC4 RPL28 RYR1 SAMSN1 SERPINE1 SH2D1A SIK1 SLC14A1 SLC15A2 SLCO3A1 SMCO4 SSBP1 STAP1 TEAD2 TGFB1 THEMIS2 TINAGL1 TNFRSF21 TRAT1 USP18 XPC ZFP36L2 ZNF423

Column: 41598_2025_25463_MOESM5_ESM.xlsx-Table_S5_PanImmune_GeneSet-Unnamed_36
Genes (104): ABCC4 ADA2 ARHGDIA ATP5MG ATP6V0C ATP8B4 BCL2A1 BGN BTK CALCB CCK CCL22 CCR1 CCR10 CD160 CD247 CD3E CD6 CD96 CEP68 CHP2 CHST7 CMA1 COX17 CRTC3 CXCL10 CXCL9 CXCR2 DEFA4 DPEP2 ECT2 ELK4 FAM162A FCGR2B FCGR3B FYB1 GAGE2A GBP1 GIMAP8 GNLY HCLS1 HDGFL2 HLA-DRA HLA-DRB1 HMMR ICOS IFIT1 IFNA10 IFNG IGFBP5 IKBKG IL10 IL2RA IL3 IL3RA IL4 IL6R IL6ST IL7R IRF8 ITK KLRK1 KRT34 KRT6B LAP3 LCN1 LTB LYZ MEOX1 MYO1F NCOR2 NFKB1 NFKBIE NPIPB15 PLAAT4 PLAC8 PLXNB2 PPP3R1 PSME1 RAD23B RASGRP2 RFC5 RGS16 RNASEH2B RNF149 RPL29 SELE SERPINB2 SLC14A1 SLC6A8 SLCO3A1 SMC1B SMS TCL1A TIMP2 TLE5 TNF TNFAIP2 TNFRSF10C TNFRSF1B TRIB2 TRIM45 VPREB3 WLS

Column: 41598_2025_25463_MOESM5_ESM.xlsx-Table_S5_PanImmune_GeneSet-Unnamed_37
Genes (102): AFF3 AIF1 ALDH1B1 BBC3 BIRC3 BIRC5 BTN1A1 CAMP CCL1 CCL19 CCL4 CCR10 CCR3 CCR4 CD163 CD22 CD300A CD4 CD5 CD8B CD96 CDK16 CETN2 CLEC12A COLEC10 CRTAP CSF2 CTSG CUEDC1 CXCL11 DKK3 DPP4 EBNA1BP2 EXT2 EZH2 FAT1 FGL2 FOXP3 FPR2 FPR3 FYN GPR65 HAVCR2 HHEX HLA-DRB1 HLA-DRB5 IFNA17 IL13 IL1A IL31 IL4R IL7 IL7R IRF7 ITGB2 JUP KIRREL3 KLF9 LAG3 LCK LCN2 LDLRAD4 LRP1 LTB4R METTL21A MICA MS4A6A MX1 NCF4 NCR2 NFAT5 NFKB1 OAS2 PDGFD PLXNB3 PPP3R2 RELA RIPOR2 RNASEH2C RPA1 RPL3 S100A8 SELENOM SELP SFN SH2D1A SLC15A3 SLC31A2 SLC39A8 SYNM SYT17 TAP1 TCF4 TLR10 TNFAIP6 TNFRSF13B TNFRSF4 TPP1 TXK TYMP UBASH3A VWF

Column: 41598_2025_25463_MOESM5_ESM.xlsx-Table_S5_PanImmune_GeneSet-Unnamed_38
Genes (100): ADRB2 ALOX5 APOBEC3B AQP9 ARHGAP22 ARRB2 BPI CAT CCL11 CCL2 CCR10 CCR3 CCR4 CCR7 CD37 CD48 CD53 CD80 CHI3L1 CHP2 CLDN5 CLEC2D COL8A1 CSF1 CX3CL1 CXCL12 DEDD2 DOCK2 EAF2 EGR1 EGR2 GAB3 GIMAP6 GPNMB GSK3B GZMK GZMM HLA-DRB3 HLA-E IDO1 IFI6 IFNB1 IFNG IGFBP2 IL3 IL32 IL4R IL5RA IL9 IL9R ITGA9 KCNA3 KIF11 KLRG1 KRT13 LAMA3 LAX1 LCK LCN1 LTB4R2 LY86 MICB MPEG1 MS4A7 MX2 NCR1 NFATC1 NFATC2IP NFKBIA PHLPP1 PLXNC1 PPP1R14A PRF1 PSMB10 PSMB9 PTGER2 RAD23A RELA RIPOR2 RPA2 RPL30 RUMY3 S100A9 SAMSN1 SERPING1 SLC19A1 SLC35D2 SLC7A6 ST8SIA1 STAC SVIL TBC1D1 TNFAIP3 TOGARAM2 TRA TYROBP VCAN VDAC1 VPREB3 ZBP1

Column: 41598_2025_25463_MOESM5_ESM.xlsx-Table_S5_PanImmune_GeneSet-Unnamed_39
Genes (90): ADGRE1 ALOX5 ANAPC2 APBA2 AQP9 C1QA CASP8 CCK CCL13 CCL28 CCR4 CCR5 CD180 CD37 CD3E CD3G CD48 CD68 CDA COLEC10 CPEB1 CST3 CTNNA1 CTPS1 CXCL1 CXCL13 CXCL9 DGKA EDNRB ERG FANCI FCGR2B FCRL2 FYB1 GIMAP2 GIMAP4 GPR18 HK3 HLA-DRB4 HLA-F IFNE IL21R IL33 IL6R IRF8 ITGA2 ITGAE KCNE3 KIR2DS1 LAMC2 LAT LCK LMNB1 LST1 LYN MNDA MYH11 NFAT5 NFATC2 NFKBIA NFKBIB NPL OAS2 P2RX5 PARP14 PDCD1 PDGFC PLAUR PLXND1 PSMD14 RAET1E RPA3 RPL31 RPL32 S100A9 SH2D1A SKAP1 SLC25A37 SLC2A14 SP140 SPOCK2 SYPL1 TIMP1 TNFAIP2 TNFRSF1A TRAT1 TSLP TXLNA XPA ZNF598

Column: 41598_2025_25463_MOESM5_ESM.xlsx-Table_S5_PanImmune_GeneSet-Unnamed_40
Genes (87): ADGRL4 ADRB2 AGT ANAPC4 BCL11B BPI BRAF C1QA C1QB CCL1 CCL14 CCL20 CCR5 CCR6 CCR8 CD3D CD3E CD7 CEACAM8 CHI3L1 CLIC2 CTNS CTSF CTSS CXCL10 CXCL14 CXCL9 DDB1 FBXO5 FCGR3A GIMAP4 GPR183 GPT GZMK HHEX HLA-DRB5 HLA-G HSPB6 IFNW1 IL34 IL7R IRGM KIR2DS3 KLRK1 LAT LRRC17 LST1 LTBP2 LY86 MAD2L1 MAP3K1 MERTK MMP9 MYCBP NFATC1 NFATC3 NFKBIB NFKBIE NPL OAS2 OAS3 P2RY10 PDCD1 PHLDA1 PLXNA1 PMEPA1 PTAFR RAET1G RARRES2 RPL32 RTN3 S100A8 SEMA4D SLIT2 SPI1 SPOCK2 SRGN STAT4 SYNGR2 TBC1D1 TMSB4Y TNFAIP6 TPP2 TRAF1 TRAT1 XPA ZAP70

Column: 41598_2025_25463_MOESM5_ESM.xlsx-Table_S5_PanImmune_GeneSet-Unnamed_41
Genes (87): ADGRE1 ADGRF5 ADRB2 ANKH APOBEC3G BCL11B C11orf96 C1R CCL11 CCL15 CCR2 CCR6 CCR7 CD109 CD180 CD27 CD3D CD81 CD84 CD8A CRTAM CSF2 CTSF CXCL11 CXCL16 CXCL3 CXCR5 DCD DDB2 DOC2B ENTREP1 FASLG FCGR3B FGL2 FOXM1 GIMAP5 GPR18 HDAC1 HLA-E HRH1 HSPA6 IFI30 IFNGR1 IL18RAP IL4 IRF8 JAK3 KIR2DS4 KYNU LRRC25 LTC4S LUM MCM4 MLLT3 MMP14 MR1 NFATC2 NFATC4 NFKBIE NKG7 OASL OAZ1 PECAM1 PIK3IP1 PLAC8 PLXNA2 PPP3CA PTGER2 PTPRCAP RASL11B RASSF4 ROBO1 RPL34 S100A9 SEM1 SMURF2 SPON1 SSH2 STAT2 SYK TM4SF1 TMEM88 TMSB4X TRAF3IP3 TRAT1 XPC ZAP70

Column: 41598_2025_25463_MOESM5_ESM.xlsx-Table_S5_PanImmune_GeneSet-Unnamed_42
Genes (89): ACP5 ADGRA2 AIF1 ANKRD55 BTG1 C1S CADM1 CCL13 CCL16 CCL4 CCR7 CCR8 CD19 CD244 CD27 CD37 CD53 CD81 CD84 CD86 CDO1 CENPH CUL4B CXCL12 CXCL17 CXCR2 CYP27A1 EAF2 EGR2 ENC1 FBN1 GIMAP6 GINS1 GNG11 GPR65 GYPB GZMA HCLS1 HDAC2 HLA-DRB5 HLA-F HMGCL HSPA1A ICA1 IGSF6 IL1B IL2RB IL4R IL5 INSYN2B ISM2 ITK KIR2DS5 LCN6 LILRB4 LSM3 MAGEA2 MCM5 MSMB NCR1 NEO1 NFATC3 P2RX5 PARP10 PARP12 PCSK5 PLXNA3 PTPRCAP PVRIG QPCT RASAL1 ROBO2 RPA1 RPL35 S100A8 SELPLG SKAP1 SLC9A7 SMPD3 SOS1 STAT3 SWAP70 TGFB1I1 TMPRSS13 TRAT1 TREM1 TRIO UBASH3A ZFP36L2

Column: 41598_2025_25463_MOESM5_ESM.xlsx-Table_S5_PanImmune_GeneSet-Unnamed_43
Genes (85): AIM2 ARHGAP25 ATXN2L BCL11B BIRC3 C2 CCL14 CCL17 CCL18 CCR5 CCR8 CCR9 CD19 CD247 CD37 CD3G CD69 CD86 CD96 CFD CHI3L1 CHST15 CR2 CRTC2 CTLA4 CUL4A CXCL13 CXCL2 DCD DCK EFNA5 F3 GIMAP7 GINS2 HLA-G HSPA1B IFI30 IL6 IL9R IPCEF1 IRAG2 IRF4 ITGAM LAT LILRA2 LILRB2 LST1 LY9 MAD2L1 MKI67 MND1 MT-ND4 MYO1E NCR2 NCR3 NFATC4 OSM PARP12 PDLIM3 PLAC8 PLD4 PLXNA4 POU2AF1 RBBP4 RGS13 ROBO3 RPA2 RPL35A S100A12 SATB1 SELL SERPINA3 SH2D1A SIGLEC1 SKAP1 SKI SOS2 SP100 STAP1 STAT5B SUN2 TMEM158 TMEM9B TRIB2 USP47

Column: 41598_2025_25463_MOESM5_ESM.xlsx-Table_S5_PanImmune_GeneSet-Unnamed_44
Genes (84): ACAP1 ACKR1 ADAM28 ADRB2 APOBEC3A APOBEC3G B3GALNT1 BATF2 BTG1 C1QTNF3 C1orf54 C3 CCL18 CCNH CCR9 CCRL2 CD2 CD37 CD7 CHI3L1 CMA1 CNPY4 CR2 CTSL CXCL14 CXCL3 DCLRE1B FCER1G GBP1 GFI1 GMFG GMNN HFE HRAS HSPA1L HTN3 IL2RB IL2RG IL6ST IL7R IRF8 ITGAX ITGB3 LAT LCK LCN6 LILRB1 LIME1 MMP1 MOCOS NODAL PARP14 PDCD1 PDK4 PIK3R5 PLA1A PLXNB1 PMAIP1 POU2AF1 RGS13 RHOF RPA3 RPL36A RXFP3 S100A8 SERPINB6 SH2D1A SIRPG SKAP1 SLC15A3 SMAD2 SOS1 SSPN STX7 TCF7 THBD THY1 TMEM37 TNFSF13B TYROBP VIPR1 XAF1 ZNF366 ZSCAN29

Column: 41598_2025_25463_MOESM5_ESM.xlsx-Table_S5_PanImmune_GeneSet-Unnamed_45
Genes (84): ADGRE1 ANKRD12 ATG4A BATF2 BIRC3 BRIP1 BST1 C3AR1 C9orf78 CCL15 CCL19 CCL5 CCR7 CD2 CD247 CD40 CD6 CFP CLEC2D CRTAM CXCL16 CXCL5 DHFR EPHB3 ERCC3 EVI2A EVI2B FCGR2C FCN1 GPR171 HAL HJURP HSPA2 ICOS IL11RA IL7 ITGB2 KLRG1 KRAS LAPTM5 LAX1 LCK LCN8 LCP2 LHFPL6 MAP4K1 MMP9 MR1 MYBL1 NCF2 OGN PARP9 PASK PCOLCE PDCD1LG2 PIK3IP1 PIK3R1 PIK3R5 PLA2G7 PLXNB2 RASSF4 RBX1 RGS1 RIPOR2 RPL37 RUNX2 S100A10 S100A12 SLAMF1 SLC7A8 SMAD3 SOS2 STRBP SYCP2L SYNPO2 TEAD4 TLR2 TMEM273 TNFSF14 TPI1 TRIB2 TUBB3 UBASH3A XCR1

Column: 41598_2025_25463_MOESM5_ESM.xlsx-Table_S5_PanImmune_GeneSet-Unnamed_46
Genes (79): ACP5 ADRA2C ALOX5 ARHGAP15 BACH1 BANK1 C11orf24 C16orf54 C5AR1 CCL16 CCL2 CCN1 CCR10 CCRL2 CD274 CD44 CD48 CD69 CD7 CD84 CD96 CMKLR1 CXCL17 CXCL6 CXCL8 DUSP2 E2F7 EIPR1 ERCC2 FCGR2B FCGR3A FMNL1 GALT GPR18 GPR52 GZMM HMGB3 HNRNPA2B1 HRAS HSPA1A HSPA4 HTN3 IL1B IL4R LAIR1 LAPTM5 MSRB3 MYBL2 NMI NRAS PACC1 PCDH8 PHF11 PIK3R1 PIK3R2 PLPP1 PLXNB3 POPDC3 PRF1 PTGDR QPCT RAB30 RGS2 RPL37A RUNX2 S100A12 SH2D1A SLAMF8 SMAD4 SP140 SRP9 ST3GAL6 STAT6 TBX21 TLR4 TLR8 TNFRSF1B ZAP70 ZEB2

Column: 41598_2025_25463_MOESM5_ESM.xlsx-Table_S5_PanImmune_GeneSet-Unnamed_47
Genes (77): ABCB1 ADGRE3 BACH2 BTLA CAMP CAPN2 CCL17 CCL20 CCL4 CD160 CD27 CD40 CD74 CELA1 CNTFR COL8A2 CSF2 CXCL2 CXCL9 CXCR4 CYTIP DCK DUSP2 EFEMP1 FCGR2B FCGR3B FOS GFPT2 GPR18 GTF2H1 GZMK HESX1 HMMR HSPA1B HSPA5 IGFBP4 IL12B IL21R IL4R IL9 ISG15 ITGA6 JUN KIF18A KRAS LAIR1 LAPTM5 LCN8 MAP4K1 MCM2 MNDA MXD1 NEK2 NFE2 PCED1B PDGFRL PIK3R2 PIK3R3 PLXNC1 PML PRKCE PROS1 PSMB9 PTPN7 RNASE6 RPL38 RTKN2 S100A13 SIRPG SLA SLC7A7 SLFN13 STAP1 SYK TLR2 TMEM106A TMEM154

Column: 41598_2025_25463_MOESM5_ESM.xlsx-Table_S5_PanImmune_GeneSet-Unnamed_48
Genes (72): ACAP1 ADAMDEC1 ADRB2 AIM2 ALKBH7 ALOX5AP ASPM BLK BST2 BTLA CASP1 CCL18 CCL21 CCN1 CCR5 CD1B CD300A CD3G CD7 CD96 CEACAM5 CMKLR1 CRHR1 CTHRC1 CXCL3 CYP27B1 CYTH4 DEFB106A DNM1 EDNRA FOXP3 GPR18 GTF2H2 GZMA GZMK HCST HSPA1L HSPA6 IRF8 JUN KLHL6 KLRG1 LCP1 LCP2 LILRB4 MCM3 NFE2 NRAS NUSAP1 OLAH PCLAF PER1 PIK3CA PIK3R3 PLXND1 PRF1 PSMB9 PTGER2 PTPN7 QPCT RALGPS2 RASGRP2 RORA RPL39 SOCS1 STAG3 TMCC3 TMIGD3 TNFRSF1A TTC39C TXK TXLNA

Column: 41598_2025_25463_MOESM5_ESM.xlsx-Table_S5_PanImmune_GeneSet-Unnamed_49
Genes (73): ACAP1 ADGRE2 AIM2 AKAP12 ALOX5 ARHGAP45 BIRC3 CARD11 CASP4 CCL19 CCL22 CCR10 CD22 CD300A CD33 CD3G CD69 CD70 CNTFR CRHR2 CST7 CXCL5 CYP27B1 DEFA1 DOCK10 DPP7 ETS1 ETV7 FCER1G FOS GPC4 GTF2H3 GTSE1 GTSF1 HLA-E HSPA2 HSPA8 IFITM3 IL18R1 IRF1 ITGB2 KIF11 LAT LCP2 LIPA LST1 MCM4 MNDA MSN NCR1 PENK PFKFB3 PIK3CA PIK3CB PIM2 PTAFR PTGDR PURB PYHIN1 RAC1 RNF213 RPL4 SAMHD1 SH3BP4 SIT1 SKAP1 SLAMF7 SRGN ST14 TM7SF3 TRAF3IP2 VSIR ZAP70

Column: 41598_2025_25463_MOESM5_ESM.xlsx-Table_S5_PanImmune_GeneSet-Unnamed_50
Genes (77): ACAP1 ALOX5 ASGR2 BCL10 BCL2A1 CCL2 CCL23 CCL4 CD244 CD4 CD40 CD53 CELA1 CFHR3 CPVL CRHR1 CRIM1 CTLA4 CXCL6 DEFA3 DNASE1L3 DPYSL2 DUSP4 ETV7 FBLN1 GINS2 GPR174 GPR65 GTF2H4 HSP90AA1 HSPA4 HVCN1 IL15RA IL2RA IL7R IRF8 ITGAX ITK JUN KIF14 LAIR1 LILRB2 LY96 MAP4K1 MCM5 MMP12 MS4A6A NCR3 NOD2 PIK3AP1 PIK3CB PIK3CD PIK3IP1 PITX1 PLCG1 PRKCB PSD3 PTGER2 PTPRC PVRIG PXN RNF144A RNF166 ROBO1 RPL5 RRS1 RSAD2 RUNX1 SIT1 SPOCK2 SSU72 TLR2 TNFRSF10C TPD52 TPM1 TXK YAP1

Column: 41598_2025_25463_MOESM5_ESM.xlsx-Table_S5_PanImmune_GeneSet-Unnamed_51
Genes (73): BACE2 BCL2A1 CAMK4 CARD11 CCL20 CCL24 CD226 CD5 CD69 CD7 CLEC4A CLEC7A CNN3 CRHR2 CRLF1 CRTAM CXCL1 CXCL9 DEFA5 DEFB106A DUSP14 DUSP22 FCER1G FLVCR2 GNLY GPR171 GPR18 GPR65 GTF2H5 HAVCR2 HLA-DRB1 HSP90AB1 HSPA5 HYLS1 ICOS IGSF6 IL10RA IL7R IRAG2 IRF8 KIF15 KIR2DL4 LAIR2 LEAP2 MALT1 MAN2B1 MCM6 NR4A3 P2RY14 PIK3CD PIK3CG PLAT PLCG2 PLEKHG3 PLK1 PML RGS10 RNASE1 ROBO2 RPL6 RTP4 RUNX3 SAMSN1 SERP2 SSPN TLR1 TLR2 TNFRSF13B TNFRSF17 TNN TNS1 TSPAN7 VEGFC

Column: 41598_2025_25463_MOESM5_ESM.xlsx-Table_S5_PanImmune_GeneSet-Unnamed_52
Genes (67): AKT3 BCL10 C5AR1 CCL21 CCL25 CCL5 CCN1 CCND2 CD247 CD48 CDK7 CHUK CLEC2D CLEC4A COL8A1 COPS3 CRIM1 CRLF2 DEFB1 DGKA DNAJB1 DPEP2 DUT ERCC6L FLVCR2 GFI1 GIMAP4 GNG7 GPR171 GZMA HAUS1 HSPA6 ICAM1 IKZF1 IL10RA IL4R INPP5D JAM3 KIF18B LAIR2 LGALS9 MAN1B1 MCM7 MFSD1 MNDA MX2 NIBAN1 NPIPB15 P2RY13 P2RY14 PENK PIK3CG PNLIPRP2 PSME1 PTGDS RENBP RETREG1 RGS1 RHOC RIPOR2 ROBO3 RPL7 SAMD9 SFTPD SH3BP2 SRGAP2 TIMP3

Column: 41598_2025_25463_MOESM5_ESM.xlsx-Table_S5_PanImmune_GeneSet-Unnamed_53
Genes (65): AHCYL2 AKT1 AKT3 APOBEC3G BIRC3 BPIFC CCL22 CCL26 CCL4 CCL5 CCL8 CCND3 CCNH CCR7 CD22 CD244 CD68 CLEC2D CRLF1 CRLF3 DEFA1 DEFB103A EBNA1BP2 EGR2 ETV3 FCMR FCRL3 GZMM HLA-DQA1 HSPA8 IFNA1 IKBKB IL12RB1 IL16 IL4R KIF20A KLRC4 LCN9 MALT1 MDM2 MNDA NCAPG2 NUP93 PDZRN3 PIK3CA PLA2G7 PLOD2 PPBP PTPRC RALGPS2 RBMS1 RPL7A RXFP3 S100A8 SAMD9L SAMSN1 SPIB TBX21 TIAM1 TMEM74B TXK TYR WDHD1 WNT8B ZAP70

Column: 41598_2025_25463_MOESM5_ESM.xlsx-Table_S5_PanImmune_GeneSet-Unnamed_54
Genes (68): ADGRE2 AKT1 AKT2 APOL3 AQP9 CCL13 CCL23 CCL27 CD1D CD37 CD3D CD3G CD40 CD5 CD6 CD86 CEP55 CHUK CRLF2 CSF1R DDR2 DEFA3 DEFB104A EEF1E1 ERLEC1 FASLG FCGR2B FCRL5 GBP4 GZMB HLA-DOB HSP90AA1 IDO1 IFNA2 IGFBP3 IKBKG IL10RA IL18RAP IL23A KIF2C MMD MMP12 MNAT1 MS4A4A MYC NCR3 NIPSNAP3B PIK3CB PIP PLCG2 PTGDS PTGIR PTPRCAP RASGRP1 RPL8 SAA4 SHISA5 SLAMF6 SNRPE SPI1 STAT1 SYK THBD TIGIT TNFSF8 TRIB2 XCR1 ZAP70

Column: 41598_2025_25463_MOESM5_ESM.xlsx-Table_S5_PanImmune_GeneSet-Unnamed_55
Genes (68): AKT2 BPIFB6 CCL18 CCL2 CCL24 CCL28 CD1E CD2 CD37 CD38 CGAS CHI3L2 CLEC2D CRLF3 CSF2RA DEFA5 EDN1 EIF4EBP1 EOMES ERCC5 FANCI FCER2 FCMR GADD45B GASK1A GPR65 GSK3B HAVCR1 HMGCS2 HSP90AB1 IFITM1 IFNA4 IKBKB IKZF1 IL7R ITGA6 KIF4A LCP2 LYZ MECOM MS4A3 MS4A7 MYB NCR3 NECTIN3 NFKB1 NSG1 OSBPL3 PIK3CD PLAAT4 PLEKHF1 POLD4 PRF1 PSG2 PSMB8 RALGPS2 RHOA RPL9 SELL SIGLEC1 SIRPG SIT1 SLAMF8 SP140 TGOLN2 TMSB4X TNFRSF17 ZFP36L2

Column: 41598_2025_25463_MOESM5_ESM.xlsx-Table_S5_PanImmune_GeneSet-Unnamed_56
Genes (64): ATM BACH2 C3AR1 CCL19 CCL25 CCL3 CCL8 CD2 CD28 CD8A CD96 CENPN CSF1R CSF2RB CXCR6 DEFB1 EDN2 EIF4G1 EPHB4 ERCC1 GSK3B GZMK HJURP ICAM1 IFIT5 IFNA5 IGSF6 IKBKG IL12RB2 IL4R INPP5D ITGAL KLRC3 LAG3 LAT LEAP2 LILRA2 MAD2L1 MAP4K1 MSR1 NLRP3 P2RX1 PBXIP1 PGGHG PGLYRP1 PIK3CG PLA2G7 RAB43 RASGRP3 RELA RPLP0 SATB1 SELENBP1 SGCE SIT1 SLC2A6 SNX2 SP110 SPOCK2 TBX21 TGFB2 TGFBR1 TSPAN33 VAT1

Column: 41598_2025_25463_MOESM5_ESM.xlsx-Table_S5_PanImmune_GeneSet-Unnamed_57
Genes (67): ADGRE2 C11orf24 CCL26 CCL3L3 CD180 CD22 CD27 CD3D CD6 CD7 CDK20 CLEC2D CLEC7A CSF2RA CSF3R CXCL11 CXCR3 CYP27A1 DEFB103A EDN3 EMP2 EPHX1 ERCC4 GPR183 GZMK HK3 HLA-DRA IFNA1 IFNA6 IL2 INPP5D IRAG1 ITGB2 ITK MCEMP1 MCM10 MMP1 MMP25 MXD1 MYO1F NCR3 NFKB1 NFKBIA ORC1 PARP1 PASK PIK3R5 PLCG1 PSG2 PTPRC PXN QPCT RPLP2 RUNX3 SELL SFTPD SKAP1 SLAMF1 SNX10 SP140 SPOCK2 STAT1 TBX21 TES THBS1 TSPAN2 ZC3HAV1

Column: 41598_2025_25463_MOESM5_ESM.xlsx-Table_S5_PanImmune_GeneSet-Unnamed_58
Genes (66): AIF1 APOL3 BCL11B BTN3A2 CCL27 CCL4 CD22 CD38 CD3E CD40 CD72 CD96 CSF2RB CST7 CX3CR1 CXCL10 CXCL9 DEFB104A DEPDC1 DHRS11 ENO1 FCGR3A FGF10 GGH GLIPR1 GPR183 GPR65 HK3 HLA-DPB1 HSD17B11 ICAM1 ICOS IFNA2 IFNA7 IL12A IL18R1 KLHL6 KLRG1 LCN9 LIG1 LILRB2 MCM2 NCKAP1L NFKBIB NLRC3 NOD2 NPIPB15 ORC2 PAK1 PEA15 PIK3R1 PLCG2 POLR3G PTGER2 RELA RNASE6 RPS10 SELL SH3KBP1 SIT1 SMC6 STAT2 TEC TLR2 TMSB15A WFDC1

Column: 41598_2025_25463_MOESM5_ESM.xlsx-Table_S5_PanImmune_GeneSet-Unnamed_59
Genes (62): ADGRG3 AMPD3 ATP8B4 BPIFB2 CCL28 CCL4L2 CCR5 CD3G CD4 CD69 CD72 CNR2 CR2 CSF3R CTLA4 CXCR3 EGR2 EPHB1 ERCC8 FBLN1 FGF2 FIRRM FOXP3 GMFG HCLS1 HLA-DPA1 HUNK IFITM1 IFNA4 IFNA8 IL12B IL33R KLRB1 KLRD1 LAMP3 MCM4 MSC MTA1 NFKBIA NFKBIE NLRC3 NPL ORC4 PFKP PIK3R2 PLA2G7 PRKCQ PTPN6 PTPRCAP PVRIG RASGRP2 RGS1 RPS11 S100B SAMSN1 SH3BP2 SLAMF1 SMAD3 SMOX TAP1 TEC UGT2B17

Column: 41598_2025_25463_MOESM5_ESM.xlsx-Table_S5_PanImmune_GeneSet-Unnamed_60
Genes (63): ADAM28 ADAMDEC1 CCL3 CCL4L1 CCL5 CCR5 CD247 CD28 CD72 CENPN COL5A3 CST7 CX3CR1 CXCR4 EDN1 EGR2 ERCC6 F10 FARSA FLT3LG FMO5 HLA-DOA HLA-DOB HPSE HTN3 IFNA10 IFNA5 IFNGR2 IGH IL1B IL6 IRF8 KLRC2 LCP1 LILRB3 LYAR MCM6 MNDA MYO1F NCF2 NFKBIB NR1H3 ORC5 PASK PBXIP1 PIK3CA PIK3R3 PRKCI PTGDS PTGIR PTPN6 RPS13 RTP4 S100A13 SECTM1 SLC7A7 TBX21 TCN1 THBS2 TNFRSF1B TRAFD1 TRIB2 ZIC2
